Source: Rummagene, which extracts columns of genes from supplementary tables. Genes are given as human symbols even where the study used another organism, and not in the table's order.

Genes (495): AARS1, ACAT2, ACLY, ACTB, ACTC1, ACTG1, ADM, ADNP, AHNAK, ALKAL2, ANKRD40, ANXA1, ANXA11, ANXA2, ANXA3, ANXA5, ANXA9, AP2M1, APOE, AQP3, ARC, ARHGEF19, ARID3A, ASNS, ATF3, ATG3, ATP1B1, ATP2A2, ATP2B1, ATP5F1B, ATP5F1E, AURKA, AURKB, AXL, AZIN1, B2M, B3GNT7, BAMBI, BAX, BLVRB, BMP4, BNIP3, BRI3, BSG, BST2, BUB3, C1orf56, CA2, CACYBP, CALD1, CALM1, CALM2, CAMK2N1, CAND1, CAPN2, CARMIL1, CASP3, CAV1, CBR1, CCL14, CCN1, CCN2, CCNB1, CCND1, CCND2, CCT2, CCT4, CCT5, CCT7, CD63, CD9, CDA, CDC123, CDC20, CDC42, CDC42EP1, CDC42SE1, CDH1, CDK1, CDKN1A, CEBPD, CECR2, CENPF, CHEK1, CHP1, CITED2, CKB, CKS2, CLDN10, CLDN4, CLDN6, CLDN7, CLIC1, CLP1, CLTC, CLU, CNN1, CNN2, CNOT9, COL18A1, COL1A1, COMT, COTL1, CRABP2, CSRP1, CSTA, CTNNA1, CTNNB1, CTNND1, CTSD, CTSV, CTTN, CXCL1, CXCL3, CXCL8, CXXC5, CYBA, CYP1B1, CYSRT1, DAG1, DAPK3, DARS1, DDIT4, DDX17, DDX39A, DEGS1, DHCR24, DLD, DLGAP5, DNAJA1, DNMT3B, DPPA5, DSP, DUSP1, ECT2, EEF1D, EIF1, EIF2S3, EIF3B, EIF4A2, EIF4EBP1, ELF3, EMP3, ENO1, ENO2, EPCAM, ERRFI1, ETV5, EXT1, EZR, FABP5, FAM162A, FANCD2, FBN2, FDFT1, FGFR3, FHL2, FKBP3, FKBP8, FLNA, FN1, FOSB, FSTL1, FTL, FXYD3, GABPB2, GADD45A, GANAB, GAPDH, GATA3, GDF15, GIGYF1, GJB2, GLRX3, GLTP, GNL2, GOLIM4, GPR143, GPR15LG, GRB7, GRHL3, GRN, GSTO1, GSTP1, GTF2I, GULP1, H1-2, H2AC6, H2BC5, H4C3, H4C8, HAPLN1, HBEGF, HEBP2, HES1, HES4, HJURP, HLA-B, HLA-C, HLA-DQB1, HNRNPH1, HNRNPM, HPGD, HRAS, HSD17B4, HSP90AA1, HSP90AB1, HSP90B1, HSPA1B, HSPA5, HSPB8, HSPD1, ID1, ID2, ID3, ID4, IDO1, IER2, IER3, IFI27, IFIT1, IFITM3, IGDCC3, IL32, INSR, IRF2BPL, ISG15, ITM2B, JARID2, JPT1, JUNB, KCNK12, KDELR1, KLF6, KLK11, KPNA2, KPTN, KRT10, KRT13, KRT14, KRT16, KRT17, KRT18, KRT19, KRT5, KRT6A, KRT6B, KRT8, KRT81, KTN1, LAPTM4A, LARP1, LASP1, LDHA, LDHB, LGALS1, LGALS3, LMNA, LMO4, LPCAT1, LRP1, LRRC75A, LY6D, LY6E, LYPD3, MAB21L4, MACROH2A1, MAGED2, MAT2A, MDFI, MDH1, MDM2, MGLL, MGST1, MLLT11, MMP23B, MORF4L1, MRPS6, MSX2, MT-ATP6, MT-CO1, MT-CO2, MT-ND1, MT-ND3, MT1G, MT1X, MTDH, MTHFD2, MYBL2, MYC, MYCL, MYL12A, MYL12B, MYL6, MYL9, MZT2B, NASP, NAV2, NCKAP1, NENF, NES, NGLY1, NLGN4X, NMRK2, NODAL, NOP58, NPM1, NPPB, NQO1, NR6A1, NT5DC2, NUCLEOLIN, NUDC, NUDT15, NUSAP1, ORC6, PCBP1, PCK2, PCLAF, PCMT1, PDIA3, PDIA6, PDLIM1, PEA15, PGK1, PGM1, PHGDH, PHKG1, PHLDA1, PHLDA2, PHLDA3, PI3, PIM1, PIM2, PITX1, PKM, PKP2, PLAAT3, PLAU, PLIN2, PLK1, PLP2, PMAIP1, PODXL, PPIB, PPL, PPM1B, PPP1CB, PPP1R14B, PPP1R15A, PRDX1, PRDX2, PRDX4, PRDX6, PRMT1, PROCR, PRTG, PSAT1, PSMA4, PSMC1, PSMC2, PSMC3, PSMD14, PSMD2, PSRC1, PTPRF, PTTG1, RAB13, RAB25, RARG, RARRES2, RCC2, RHCG, RHOB, RHOC, RND3, RPS4Y1, RTN4, S100A10, S100A11, S100A14, S100A16, S100A2, S100A4, S100A6, S100A7, S100A8, S100A9, SACK1D, SALL2, SAP18, SAR1A, SAT1, SDC4, SEPHS1, SERINC5, SERPINB4, SERPINB9, SERPINH1, SET, SFN, SHISA2, SHMT2, SIAH2, SKP1, SLC16A3, SLC25A39, SLC25A5, SLC2A1, SLC2A11, SLC2A12, SLC2A3, SLC35F2, SLC3A2, SLC7A2, SLC7A5, SLPI, SMAGP, SMS, SNF8, SOWAHC, SOX11, SOX9, SPC24, SPHK1, SPP1, SPRR1B, SQSTM1, SSB, SSBP1, STIP1, STOM, TACSTD2, TAGLN, TAGLN2, TALDO1, TBC1D1, TCEA1, TECR, TFAP2A, TFAP2C, TMBIM6, TMEM106C, TMEM54, TMSB10, TMSB15A, TMSB4X, TNFRSF10B, TNFRSF12A, TOMM7, TOP2A, TOR1AIP2, TPI1, TPM1, TPM2, TPM4, TPT1, TPX2, TRA2A, TRIB3, TRIM28, TRIM59, TRIML2, TUBA1A, TUBA1B, TUBA1C, TUBB, TUBB1, TUBB2A, TUBB2B, TUBB4B, UBB, UBC, UBE2C, UBE2K, UBE2S, UCHL1, UQCR11, USP9X, VCL, VGF, VIM, VRK1, WARS1, WEE1, WFDC2, WSB1, XRCC5, XRCC6, ZFP36, ZFP36L1, ZNF296, ZNF430, ZNF462, ZYX
Column: 41598_2020_75657_MOESM5_ESM.xlsx-TableS5-Supplementary_Table_S5_List_of_genes_and_clusters_for_EBs_derived_from_hFSiPS3_and_hFSiPS1
Caption: samples were estimated, respectively, and clustering analysis revealed 10 clusters (Fig. 3a, Supplementary Table **S5**)  Supplementary Table S5

Genes (487): AARS1, ACAT2, ACLY, ACTB, ACTC1, ACTG1, ADM, ADNP, AHNAK, ALKAL2, ANKRD40, ANXA1, ANXA2, ANXA3, ANXA5, ANXA9, AP2M1, APOE, AQP3, ARC, ARHGEF19, ARID3A, ASNS, ATF3, ATG3, ATP1B1, ATP2A2, ATP2B1, ATP5F1B, ATP5F1E, AURKA, AURKB, AXL, AZIN1, B2M, B3GNT7, BAMBI, BAX, BLVRB, BMP4, BNIP3, BRI3, BSG, BST2, BUB3, C1orf56, CA2, CACYBP, CALD1, CALM1, CALM2, CAMK2N1, CAND1, CAPN2, CARMIL1, CASP3, CAV1, CBR1, CCN1, CCN2, CCNB1, CCND1, CCND2, CCT2, CCT4, CCT5, CCT7, CD63, CD9, CDA, CDC123, CDC20, CDC42, CDC42EP1, CDC42SE1, CDH1, CDK1, CDKN1A, CEBPD, CECR2, CENPF, CHEK1, CHP1, CITED2, CKB, CKS2, CLDN10, CLDN4, CLDN6, CLDN7, CLIC1, CLP1, CLTC, CLU, CNN1, CNN2, CNOT9, COL18A1, COL1A1, COMT, COTL1, CRABP2, CSRP1, CSTA, CTNNA1, CTNNB1, CTNND1, CTSD, CTSV, CTTN, CXCL1, CXCL3, CXCL8, CXXC5, CYBA, CYP1B1, CYSRT1, DAG1, DAPK3, DARS1, DDIT4, DDX17, DDX39A, DEGS1, DHCR24, DLD, DLGAP5, DNAJA1, DNMT3B, DPPA5, DSP, DUSP1, ECT2, EEF1D, EIF1, EIF2S3, EIF3B, EIF4A2, EIF4EBP1, ELF3, EMP3, ENO1, ENO2, EPCAM, ERRFI1, ETV5, EXT1, EZR, FABP5, FAM162A, FANCD2, FBN2, FDFT1, FGFR3, FHL2, FKBP3, FKBP8, FLNA, FN1, FOSB, FSTL1, FTL, FXYD3, GABPB2, GADD45A, GANAB, GAPDH, GATA3, GDF15, GIGYF1, GJB2, GLRX3, GLTP, GNL2, GOLIM4, GPR143, GPR15LG, GRB7, GRHL3, GRN, GSTO1, GSTP1, GTF2I, GULP1, H1-2, H2AC6, H2BC5, H4C3, H4C8, HAPLN1, HBEGF, HEBP2, HES1, HES4, HJURP, HLA-B, HLA-C, HLA-DQB1, HNRNPH1, HNRNPM, HPGD, HRAS, HSD17B4, HSP90AA1, HSP90AB1, HSP90B1, HSPA1B, HSPA5, HSPB8, HSPD1, ID1, ID2, ID3, ID4, IDO1, IER2, IER3, IFI27, IFIT1, IFITM3, IGDCC3, IL32, INSR, IRF2BPL, ISG15, ITM2B, JARID2, JPT1, JUNB, KCNK12, KDELR1, KLF6, KLK11, KPNA2, KPTN, KRT10, KRT13, KRT14, KRT16, KRT17, KRT18, KRT19, KRT5, KRT6A, KRT6B, KRT8, KTN1, LAPTM4A, LARP1, LASP1, LDHA, LDHB, LGALS1, LGALS3, LMNA, LMO4, LPCAT1, LRRC75A, LY6D, LY6E, LYPD3, MAB21L4, MACROH2A1, MAGED2, MAT2A, MDFI, MDH1, MDM2, MGLL, MGST1, MLLT11, MMP23B, MORF4L1, MRPS6, MSX2, MT-ATP6, MT-CO1, MT-CO2, MT-ND1, MT-ND3, MT1G, MT1X, MTDH, MTHFD2, MYBL2, MYC, MYCL, MYL12A, MYL12B, MYL6, MYL9, MZT2B, NASP, NAV2, NCKAP1, NENF, NES, NGLY1, NLGN4X, NMRK2, NODAL, NOP58, NPM1, NPPB, NQO1, NR6A1, NT5DC2, NUCLEOLIN, NUDC, NUDT15, NUSAP1, ORC6, PCBP1, PCK2, PCLAF, PCMT1, PDIA3, PDIA6, PDLIM1, PEA15, PGK1, PGM1, PHGDH, PHKG1, PHLDA1, PHLDA2, PHLDA3, PI3, PIM1, PIM2, PITX1, PKM, PKP2, PLAAT3, PLAU, PLIN2, PLK1, PLP2, PMAIP1, PODXL, PPIB, PPL, PPM1B, PPP1CB, PPP1R14B, PPP1R15A, PRDX1, PRDX2, PRDX4, PRDX6, PRMT1, PROCR, PRTG, PSAT1, PSMA4, PSMC1, PSMC2, PSMC3, PSMD14, PSMD2, PSRC1, PTPRF, PTTG1, RAB13, RAB25, RARG, RARRES2, RCC2, RHCG, RHOB, RHOC, RND3, RPS4Y1, RTN4, S100A10, S100A11, S100A14, S100A16, S100A2, S100A4, S100A6, S100A7, S100A8, S100A9, SACK1D, SALL2, SAP18, SAR1A, SAT1, SDC4, SEPHS1, SERINC5, SERPINB4, SERPINB9, SERPINH1, SET, SFN, SHISA2, SHMT2, SIAH2, SKP1, SLC16A3, SLC25A39, SLC25A5, SLC2A1, SLC2A3, SLC35F2, SLC3A2, SLC7A2, SLC7A5, SLPI, SMAGP, SMS, SNF8, SOWAHC, SOX11, SOX9, SPC24, SPHK1, SPP1, SPRR1B, SQSTM1, SSB, SSBP1, STIP1, STOM, TACSTD2, TAGLN, TAGLN2, TALDO1, TBC1D1, TCEA1, TECR, TFAP2A, TFAP2C, TMBIM6, TMEM106C, TMEM54, TMSB10, TMSB15A, TMSB4X, TNFRSF10B, TNFRSF12A, TOMM7, TOP2A, TOR1AIP2, TPI1, TPM1, TPM2, TPM4, TPT1, TPX2, TRA2A, TRIB3, TRIM28, TRIM59, TRIML2, TUBA1A, TUBA1B, TUBA1C, TUBB, TUBB2A, TUBB2B, TUBB4B, UBB, UBC, UBE2C, UBE2S, UCHL1, UQCR11, USP9X, VCL, VGF, VIM, VRK1, WARS1, WEE1, WFDC2, WSB1, XRCC5, XRCC6, ZFP36, ZFP36L1, ZNF296, ZNF430, ZNF462, ZYX
Column: 41598_2020_75657_MOESM5_ESM.xlsx-TableS5-Unnamed_7
Caption: samples were estimated, respectively, and clustering analysis revealed 10 clusters (Fig. 3a, Supplementary Table **S5**)  Supplementary Table S5

Genes (1069): AARS1, AASS, ABCE1, ABHD11, ABHD12, ABLIM1, ACO2, ACTB, ACTL6A, ACTN4, ACTR3, ADH5, ADIRF, ADRM1, ADSS1, AGR2, AIMP1, AIMP2, AKIP1, AKIRIN1, AKR1B1, ALG5, AMD1, ANAPC10, ANP32A, ANP32B, ANP32E, ANXA2, ANXA5, AP1S2, AP2M1, APELA, APEX1, AREG, ARF4, ARFRP1, ARL4A, ARL5C, ARL6IP1, ARL6IP4, ARPC3, ARPC4, ASAH1, ASL, ASPM, ATF4, ATIC, ATP1A1, ATP1B1, ATP5F1B, ATP5F1C, ATP5F1D, ATP5F1E, ATP5ME, ATP5MF, ATP5PB, ATP5PD, ATP5PO, ATP6AP1, ATP6AP2, ATRAID, ATXN10, AUP1, B2M, B9D1, BAP1, BCAS2, BCL11A, BIRC5, BOC, BRMS1, BST2, BTF3L4, BUB3, BUD23, BZW1, C11orf58, C12orf75, C17orf58, C1QBP, C5orf15, C6orf132, C6orf136, C8orf33, CACFD1, CACYBP, CALM1, CALM2, CANX, CAPZA2, CAPZB, CARD19, CARS1, CASP2, CASP6, CAST, CCDC12, CCDC47, CCDC80, CCL14, CCL20, CCNA2, CCNB2, CCND1, CCNL1, CCT2, CCT3, CCT4, CCT5, CCT6A, CCT7, CCT8, CD151, CD164, CD200, CD24, CD46, CD74, CD81, CD9, CD99, CDC123, CDC20, CDC37, CDC37L1, CDC40, CDC42EP1, CDC73, CDH1, CDH22, CDH6, CDK1, CDK16, CDK5RAP3, CDK7, CEACAM1, CEACAM5, CEACAM6, CEBPZ, CENPA, CENPE, CENPF, CENPV, CENPW, CFAP95, CFDP1, CHCHD10, CHCHD2, CHEK1, CHMP4B, CHP1, CHPF, CHURC1, CIB1, CIRBP, CIRSR, CITED2, CKAP2, CKB, CKLF, CKS1B, CKS2, CLDN3, CLDN4, CLDN7, CLDND1, CLNS1A, CLPP, CLTA, CLTB, CMPK1, CMTM3, CMTM8, CNIH1, CNIH4, CNMD, CNN3, CNP, CNTNAP2, COL1A2, COL2A1, COL9A2, COMMD8, COPA, COPB2, COPE, COPG1, COPS4, COPS6, COPS8, COPZ1, COQ9, COX20, COX4I1, COX6C, COX7C, COXFA4L3, CPE, CPNE3, CPSF3, CPXM1, CRABP1, CRABP2, CRIPTO, CRLS1, CRTAP, CSE1L, CSRP2, CTDSP1, CTNNB1, CTSA, CTSC, CWC15, CXCL1, CXCL14, CXCL3, CYB561A3, CYB5A, CYCS, CYP2S1, DARS1, DCAF13, DCTN6, DCXR, DDAH2, DDX1, DDX18, DDX21, DDX24, DDX39A, DDX5, DDX51, DDX54, DECR1, DERL1, DGCR2, DHCR7, DHRS4, DHRS4L2, DHX15, DLC1, DLK1, DMKN, DNAH14, DNAJA1, DNAJB6, DNAJC3, DNAJC7, DNAJC8, DNMT3B, DNPEP, DNPH1, DPH2, DPPA4, DPYSL3, DRGX, DSG2, DYNLT3, DYRK2, EBNA1BP2, EBPL, EDNRA, EEF1AKMT4, EEF1D, EEF1E1, EFNA1, EFNA4, EFNA5, EHD4, EIF2AK2, EIF2AK4, EIF2B3, EIF2B5, EIF3D, EIF3E, EIF3I, EIF3M, EIF4A1, EIF4A2, EIF4A3, EIF4E, EIF4EBP1, EIF4G2, EIF5A, EIF5B, EIF6, EMC3, EMC7, EMP2, EMX2, ENC1, ENO1, ENTPD6, EPC1, EPCAM, EPS8L2, ERBB2, ERLIN2, ERP44, ERRFI1, ESD, ESF1, ESRP1, ETFB, ETHE1, ETS1, EXOSC7, EZR, FA2H, FABP1, FABP5, FAM110A, FAM174C, FAM177A1, FAR1, FARSB, FBH1, FDFT1, FDPS, FDX1, FEN1, FERMT1, FEZ1, FEZ2, FGD4, FGFBP3, FHL2, FKBP3, FLYWCH2, FMC1, FOS, FOXD3, FOXH1, FOXJ3, FOXN3, FRZB, FSCN1, FTH1, FTL, FUBP1, FUS, FXYD3, FXYD5, GABRB3, GAL, GAN, GAP43, GAPDH, GART, GATAD1, GATD1, GCHFR, GDI2, GFPT1, GFUS, GGA1, GGNBP2, GHITM, GID8, GJA1, GJD3, GLO1, GLOD4, GLRX, GLRX3, GLRX5, GLTP, GMFB, GMNN, GNA12, GNG11, GNL3, GOLGA4, GOSR2, GOT2, GPAA1, GPC4, GPR176, GPSM3, GPX2, GSN, GSTK1, GSTO2, GSTP1, GTF2H1, GTSE1, HAT1, HBS1L, HDAC1, HDAC2, HERPUD1, HESX1, HIBCH, HIF1A, HINT3, HLA-B, HMGA1, HMGB1, HMGB2, HMGB3, HMMR, HMOX2, HNRNPA0, HNRNPA2B1, HNRNPC, HNRNPDL, HNRNPF, HNRNPH1, HNRNPH2, HNRNPH3, HNRNPK, HNRNPM, HNRNPR, HNRNPU, HOOK2, HPF1, HSD17B12, HSD17B7, HSP90AA1, HSP90AB1, HSPA1A, HSPA4, HSPA6, HSPA8, HSPA9, HSPD1, HSPH1, ICAM4, ID1, IDH1, IDH2, IDI1, IER3, IFI27, IFITM3, IFRD1, IFT20, IFT43, IGBP1, IGFBP3, IGFBP5, IK, IL32, ILF2, IMP3, IMPA1, IMPDH2, INKA1, INSIG1, INTS10, IQGAP1, IRF2BP2, IRX2, ISG15, ISOC2, ISYNA1, IVNS1ABP, JADE1, JARID2, JMJD6, JOSD2, JPT1, JUN, JUNB, JUND, JUP, KAT2A, KAT8, KDELR2, KDSR, KLHDC8A, KNOP1, KRT18, KRT20, KRT81, L1TD1, LAGE3, LAMP1, LAPTM4B, LARP1, LASP1, LBR, LCN2, LDAF1, LDHA, LDHB, LEPROTL1, LGALS1, LGALS3, LGALS4, LGMN, LHX2, LITAF, LMAN1, LMAN2, LMNA, LMNB1, LMO7, LRP1, LRRC4C, LRRFIP2, LTAP1, LYPLAL1, LYSET, MACROH2A1, MAD2L1, MAD2L2, MAGED2, MAGOH, MAGT1, MAL2, MALSU1, MAP1B, MAP1LC3B, MAPRE1, MAVS, MBIP, MCL1, MCM3, MCM5, MCM7, MCRIP2, MCTS1, MDH1, MDH2, MED19, MED21, MEF2C, METAP2, MFGE8, MFN2, MGAT2, MIB2, MIEN1, MIMS1, MIMS2, MINDY2, MKI67, MKRN1, MND1, MORF4L1, MORF4L2, MPC1, MPEG1, MRGBP, MRPL13, MRPL24, MRPL3, MRPL34, MRPL47, MRPL57, MRPS12, MRPS22, MRPS9, MRS2, MSH2, MT1G, MT1H, MT1X, MT2A, MTCH2, MTHFS, MTIF2, MTLN, MYL12B, MYL9, NAE1, NANOG, NAP1L1, NAP1L4, NAPG, NARF, NARS1, NASP, NBEAL1, NBN, NCAPG, NDC80, NDNF, NDUFA12, NDUFAB1, NDUFAF2, NDUFAF6, NDUFB6, NDUFS2, NELL2, NEMF, NEO1, NES, NET1, NEU1, NFATC3, NFX1, NGFR, NGLY1, NICOL1, NIPSNAP1, NME1, NMRK2, NOA1, NOC4L, NPM1, NPPC, NPRL2, NPY, NR2F1, NRBF2, NRBP1, NUCB1, NUCKS1, NUCLEOLIN, NUDC, NUDT1, NUDT4, NUDT5, NUP35, NUP37, NUPR1, NXT1, OAZ1, OAZ2, ODC1, OLA1, ORMDL2, OTX1, OTX2, P4HTM, PA2G4, PABPC4, PAICS, PANK3, PAPSS1, PARD6B, PARP12, PAX6, PCBD1, PCDHGA12, PCNA, PCYOX1, PDCD2L, PDIA6, PDLIM1, PDPN, PEDS1, PEG10, PEPD, PEX13, PFDN4, PGAM1, PGAP4, PGK1, PHACTR2, PHB1, PHC1, PHGDH, PHGR1, PHLDA1, PI3, PIF1, PIGF, PIGQ, PIGR, PIGT, PIGU, PIGW, PIM2, PIMREG, PKM, PLAAT3, PLAC8, PLEC, PLEK2, PLP2, PLPP1, PLRG1, PMAIP1, PODXL, POLR1H, POLR2G, POLR3G, POR, POU5F1, PPA1, PPCDC, PPCS, PPIA, PPM1A, PPP1CA, PPP1CC, PPP1R16A, PPP1R2, PRDX1, PRDX2, PRDX3, PRDX6, PRELID1, PRELID3B, PRELP, PRKACB, PRKAG1, PRMT1, PRPF40A, PRR11, PRRC1, PRRT2, PRSS23, PSAT1, PSIP1, PSMA1, PSMA2, PSMA3, PSMA4, PSMA5, PSMA7, PSMB1, PSMB11, PSMB2, PSMB3, PSMB5, PSMB6, PSMC1, PSMC2, PSMC3, PSMC4, PSMC5, PSMC6, PSMD11, PSMD13, PSMD14, PSMD2, PSMD3, PSMD4, PSMD7, PSMD8, PSME1, PSME2, PSPC1, PSRC1, PTBP1, PTDSS1, PTGES3, PTN, PTP4A1, PTPN1, PTPN2, PTRH2, PTTG1, PUF60, PYCARD, PYGB, RAB11A, RAB13, RAB1B, RAB2A, RAB7A, RABGAP1L, RAC3, RAD23A, RAE1, RAN, RANBP1, RARRES2, RARS1, RASSF7, RBBP4, RBBP5, RBCK1, RBIS, RBM18, RBM47, RBPMS2, RCC2, RDH11, REEP5, REPIN1, RGS5, RHAG, RHOB, RHOC, RIOK1, RNF170, RNF213, RNMT, RO60, RPA2, RPAP3, RPL22L1, RPL36AL, RPN1, RPS29, RRAS2, RRM2, RRP1, RSL24D1, RTCB, RTF1, RTRAF, RUVBL1, S100A11, S100A14, S100A16, S100A6, S100B, SAAL1, SACK1H, SAFB, SAP18, SAR1B, SARS1, SCAMP3, SCARB2, SCD5, SCG3, SCGB3A2, SCRG1, SCRN2, SDAD1, SDC1, SDCBP, SDCBP2, SEC13, SECISBP2, SELENBP1, SELENOP, SEMA6A, SEPHS1, SERBP1, SERF2, SERINC3, SERPINB1, SERPINB9, SF3A3, SF3B2, SF3B5, SF3B6, SFN, SFPQ, SFRP1, SGMS1, SGO2, SH3KBP1, SIRAL2, SIX3, SKIL, SKP1, SLC16A1, SLC22A7, SLC25A19, SLC25A39, SLC25A6, SLC2A11, SLC2A12, SLC2A8, SLC35B2, SLC37A4, SLC39A7, SLC3A2, SLC44A1, SLC7A11, SLIRP, SMAGP, SMARCB1, SMC2, SMC3, SMC4, SMIM26, SMOC1, SNAI2, SNAP23, SNRNP40, SNRPA, SNRPA1, SNRPB2, SNRPC, SNRPD1, SNRPD2, SNRPD3, SNRPG, SNX1, SNX21, SNX31, SOCS1, SON, SORBS2, SORD, SOX10, SOX11, SOX12, SOX4, SOX9, SPAG5, SPCS3, SPON2, SPRY1, SRA1, SREBF1, SRP9, SRRM1, SRSF3, SSB, SSBP1, SSR1, ST13, STAG1, STAT1, STIP1, STMN1, STRA6, STRAP, SUMF2, SUN1, SUPT16H, TAF2, TAGLN, TALDO1, TARS1, TBC1D20, TBL3, TCEAL4, TCEAL8, TCF7L1, TCP1, TCP11, TDG, TENT5B, TERF1, TFAP2B, TFAP2C, TIAL1, TIMM13, TIMM9, TKT, TLE4, TM4SF1, TM9SF2, TMBIM4, TMED10, TMED3, TMEM106B, TMEM109, TMEM123, TMEM129, TMEM134, TMEM176B, TMEM181, TMEM205, TMEM243, TMEM248, TMEM53, TMEM59, TMEM64, TMEM68, TMEM9, TMOD3, TMSB15A, TMSB4X, TMX2, TMX4, TNFRSF12A, TNIP1, TNNC2, TNNT1, TOB1, TOMM5, TOMM7, TOMM70, TOP1, TOP2A, TP53RK, TPBG, TPM1, TPM3, TPST2, TPX2, TRAPPC6A, TRIM24, TRIM71, TRIML2, TSPAN1, TSPAN18, TSPAN33, TSPAN8, TST, TTC3, TTK, TTYH1, TUBB, TUBB1, TUBB2B, TXN, TXNDC15, TXNDC9, TYMS, UAP1, UBA2, UBB, UBC, UBE2B, UBE2C, UBE2G2, UBE2J1, UBE2N, UBE2S, UBE2T, UBE2V2, UBN1, UCHL1, UFD1, UGP2, UHMK1, UNC50, UQCRC1, USO1, USP14, USP34, USP44, USP48, USP9X, VAPA, VARS1, VAT1, VBP1, VCAN, VCL, VCP, VDAC1, VDAC3, VIM, VKORC1, VMP1, VPS13A, VPS52, VPS53, VPS72, VRK1, VRTN, VSIG10, WASHC1, WDR11, WDR12, WDR3, WFDC2, WLS, XRCC5, XRCC6, YIPF4, YTHDF2, YWHAE, YWHAQ, ZC3H15, ZC3H7A, ZC3HC1, ZCCHC17, ZDHHC20, ZDHHC3, ZFAND6, ZFP36L2, ZFTRAF1, ZIC2, ZNF207, ZNF263, ZNF326, ZNF423, ZNF503, ZNF562, ZNF770, ZNF830, ZSCAN10, ZSWIM7
Column: 41598_2020_75657_MOESM6_ESM.xlsx-TableS6-Supplementary_Table_S6_List_of_genes_and_clusters_for_EBs_derived_from_hFmiPS2_at_passage_22_and_30
Caption: clusters calculated in the integration analysis of these two samples (Fig. 3f, Supplementary Table **S6**)  Supplementary Table S6

Paper: PMC7596514 (part 1 of 2)
